Paper: PMC13799059
Source: Rummagene, which extracts columns of genes from supplementary tables. Genes are given as human symbols even where the study used another organism, and not in the table's order.

Column: 41065_2026_734_MOESM1_ESM.csv--x
Genes (28): DPP4, HMOX1, SMAD7, NDRG1, GRIA3, HILPDA, MIOX, SOCS1, YY1AP1, ZFP36, MDM4, NOX1, DPEP1, SLC25A28, AEBP2, ACSL1, EGR1, TRIM46, PEBP1, CD82, TOR2A, NR4A1, AQP8, LGMN, CYGB, ACO1, ACSF2, SLC16A1

Column: 41065_2026_734_MOESM2_ESM.csv--GeneSymbol; 41065_2026_734_MOESM2_ESM.csv--EnsemblID
Genes (14): ZFP36, ACSF2, NOX1, AEBP2, SLC16A1, TRIM46, HILPDA, PEBP1, DPP4, ACO1, NDRG1, TOR2A, ACSL1, MDM4

Column: 41065_2026_734_MOESM3_ESM.csv--from
Genes (5): PLPP3, KMT5C, IARS1, ATP5F1A, PHB1
